Paper: PMC12390760
Gene lists read by software from the paper's tables and supplementary files (Rummagene). Names were converted to human gene symbols, whatever the organism studied; row order is not kept.

Column: gkaf800_supplemental_file.pdf-0-Gene
Genes (6): HMGA2 TBP MYC GAPDH ZFP36L1 ZFP36

Column: gkaf800_supplemental_file.pdf-2-Cytoplasm; gkaf800_supplemental_file.pdf-3-Nucleus
Genes (5): HMGA2 ZFP36L1 TNFRSF12A ZFP36 MYC
